Paper: PMC3464919
Source: Rummagene, which extracts columns of genes from supplementary tables. Genes are given as human symbols even where the study used another organism, and not in the table's order.

Column: v1.xml-Table-Gene
Genes (11): IL36G, IL36B, IL1RN, IL37, IL1B, IL33, IL36RN, IL1A, IL18, IL38, IL36A
